Paper: PMC2929996
Gene lists read by software from the paper's tables and supplementary files (Rummagene). Names were converted to human gene symbols, whatever the organism studied; row order is not kept.

Column: zmk3029.nxml--Gene
Caption: the proposed cytoskeletal targets contain a QRE site in their coding region or 3′-UTR (**Table 2**)  QREs identified in the putative QKI-6 targetsACO2ACTBACTG1AIP-1ANXA2CAPZBCCT6AEef2GANABGSNHNRNPH3HSPA2/8HSPD1Lamin B1NPM1PKM2PYGBTPITPM3VDAC2XRCC2
Genes (17): VDAC2, PYGB, HSPD1, ACO2, GANAB, XRCC2, TPM3, HNRNPH3, NPM1, ANXA2, GSN, ACTB, PKM, CAPZB, ACTG1, TPI1, CCT6A
